Paper: PMC7617839
Gene lists read by software from the paper's tables and supplementary files (Rummagene). Names were converted to human gene symbols, whatever the organism studied; row order is not kept.

Column: EMS206528-supplement-Table_S1.csv--Top_Naive_Vs_Primed_Genes
Genes (198): A4GALT ACAP1 ADAMTS19 ADGRD1 AIRE ALPG ALPP AMOTL1 ANKRD55 ANKRD6 ANOS1 APH1B ATAD3B ATG16L1 ATG3 ATG9B ATP1A2 ATP6V1B1 BIN2 BNIP3L CA11 CA14 CCND3 CD320 CD7 CDH2 CDHR1 CENPA CHRDL1 COL9A1 CORO2B CPE CPT1C CSMD2 CYYR1 DCAF4 DDIT3 DEPTOR DMBX1 DNMT3L DOK5 DPPA3 DTNA DUSP6 ELF3 ENTREP1 ERAP1 ERVMER34-1 FABP3 FAM110C FAM13A FAM151A FHOD3 FLT1 FMNL3 FN3K FOXR1 FREM1 FSTL1 FXYD4 GALNT6 GCH1 GCM1 GGT5 GJA10 GPNMB GPRC5A GRIK5 HAS3 HCAR1 HEPH HES1 HSBP1L1 HTRA1 ID3 IGDCC4 IGSF21 IL6R ITGAM KHDC1L KLF17 KLF4 KLHL4 KLK13 KLRG2 KNG1 LIM2 MAFA MAL2 MARCHF8 MDFIC MED15 MEX3A MGAT4C MGLL MSLN MSTO1 MT1E MT1G MT1H MT1M MTARC2 MYEF2 NAP1L3 NECTIN4 NEFH NELL2 NFASC NFKB2 NGEF NLGN3 NLRP7 NOTCH2 NOVA1 NUPR1 OLAH PAM PBX4 PDE3B PHKA1 PIPOX PKIA PLA2G3 PLA2G4F PLLP PMEL PRKD1 PRR13 PRSS12 PTPRZ1 PYGB RCAN2 REEP1 RGCC RHOBTB3 RNF207 RPUSD1 RRAD S100P SAMD4A SATB1 SCUBE2 SEL1L3 SEMA5B SERTAD4 SESN2 SFRP2 SH3TC1 SHC3 SHISA2 SIX2 SLC12A3 SLC1A1 SLC22A17 SLC22A23 SLC23A2 SLC27A2 SLC30A2 SLC35F6 SLC66A2 SLC6A15 SLC7A7 SLC8B1 SLC9A1 SNTB1 SORCS1 SOX11 SPOCK1 SPRED1 STAMBPL1 STC1 SUN3 SUSD2 TAGLN TCAF1 TCEAL7 TCF7L1 THY1 TJP3 TMEM59L TNFSF9 TRIM60 TSPAN2 TTC39C TUBB4A TULP2 UBE2L6 UGT3A1 VAT1L VAV2 VRTN WASF3 WNT9A ZBTB12 ZDHHC2 ZDHHC22 ZIC2 ZKSCAN7
